Gene lists read by software from the paper's tables and supplementary files (Rummagene). Names were converted to human gene symbols, whatever the organism studied; row order is not kept.

Genes (8): AIM2, DDX41, DHX36, DHX9, IFI16, NLRP3, TLR9, ZBP1
Column: nihms-1844637.nxml--DNA_sensors
Caption: I interferons (IFNα and IFNβ) through activation of NF-кB and interferon regulatory factor (IRF3) (**Table 1**)  Characteristics of DNA sensorsaTLR9cGASDAIDHX9DHX36DDX41IFI16AIM2NLRP3

Paper: PMC9650629
